Paper: PMC3306454
Source: Rummagene, which extracts columns of genes from supplementary tables. Genes are given as human symbols even where the study used another organism, and not in the table's order.

Column: v1.xml-Table_3-CompoundID
Genes (5): ACKR2, CENPX, DIO2, MAB21L3, UBA7
